Paper: PMC12626421 (part 3 of 8)
Gene lists read by software from the paper's tables and supplementary files (Rummagene). Names were converted to human gene symbols, whatever the organism studied; row order is not kept.

Column: elife-107718-supp1.xlsx-Cl_1_3-symbol
Genes (1814): LIN9 CSNK2B RASGRF1 UBE2L3 SYAP1 RMND1 SMAD4 RTF1 PHF7 GPATCH4 CTNNB1 TMEM67 RPL9 CPNE2 CHMP3 SOCS7 RCN2 ATP2B3 RBM4 ODAD4 RPS28 TRHDE NALCN CDK12 SAMHD1 PRP4K TRIO NFX1 CLSTN2 CHRNA4 CCAR1 SLC60A1 MYO7A LIMS1 EIF4G3 SRCAP NCKAP1 SCGN ZMYND11 HSPA9 DYNC1H1 PRPF19 EXOC3 GPC6 ERBB4 SEPTIN11 SMARCA1 LSM1 DRC4 INO80 RPL23A OSBP2 ENKD1 TRAF2 GCC1 MAP4K5 PCDH11X DNAH6 PAM UBE2I EML6 SLC46A3 MGST3 ACSL3 SUCLA2 ATP5MG ATP5PO HYPK RYK MORN5 ZSWIM8 ZMPSTE24 CPPED1 PSMD13 MIEN1 NIPBL RPS17 DOHH DDX5 NEDD8 NKX2-4 PPIB CWC15 SMAD3 RBCK1 PRMT1 KARS1 GAR1 PCK2 PA2G4 C10orf53 AP3B2 CLK2 TOB2 SNRPD2 EP300 ZBED1 CASZ1 KIFAP3 DESI2 EIF2S3 CBR1 NPR1 DUSP15 STXBP2 MNS1 POLR2K UCHL3 ABCG2 KLC2 SETD2 SLC12A5 GNAO1 GOLGA1 TARDBP TTC21B KDM2B CREBBP CFAP70 ATP6V1G2 TAOK1 UNC13B TMED7 PRPF38A FKBP1B NDUFA9 WDR81 DNAJC3 BCHE DTNA ACADVL GALT LRRFIP2 TMEM258 RGS5 EWSR1 EPS8L1 MAP3K11 SCAPER GLUD1 NCAM1 IFT57 EEF1G HMGB2 ZFR PSMD14 ANKEF1 KCNH5 TCHP DGKB OSBPL9 GRIK2 RRS1 TOMM20 CCT6A ZDHHC3 GPD1 CETN3 PPM1A VWA3A EEF2K PCSK1 PSD3 RAPGEF4 CHD4 OMA1 SMAD9 DNAJA1 CD151 LRP2BP ELMO2 IMPDH1 GCLM RSPH1 NTMT1 SLC39A13 SRSF6 PPFIA2 FSCN1 FGFR1OP2 HSPA8 SMC3 LZTFL1 PRKCA MYOF DUSP10 RAB1A EIF4G1 BTBD10 DZANK1 MRPS25 CASK PCNX1 CDC50A CSDE1 DCTN1 NEK8 SMARCD1 VPS4A HNRNPD H3-3A B9D1 DNAI1 KMT5A SLC2A13 ALG1 TBC1D30 ACAA2 SARAF MEIS2 SEC24C CEP290 PLCB4 DOCK1 DOT1L HSPG2 AQP4 NF1 COL4A1 WDR46 RPL30 TM9SF4 FBXO10 CAV3 PSMB1 TOGARAM1 RPL19 MYL6B FABP3 BIRC6 SRPRB MTHFD1 ZRANB1 SPCS3 NCAPD2 STT3A CC2D2A PRKACA KRTCAP2 SLMAP TBX2 NSD1 TNPO1 TRMT1L SEPHS1 POLR2A LARS1 PRELID3B GNG12 NUDT18 ABCA1 DCC ANKRD28 MACF1 EIF3B KLHDC9 MFSD6 LRRCC1 EEF1B2 ZRSR2 TMEM184C PKD2 CACNA2D3 SECISBP2L DIP2C SLC30A6 AHI1 BRD7 IVNS1ABP FAM227B DOCK9 FCHSD2 FNDC3A FARS2 SPMIP5 MEIG1 SEL1L DNM1 CSNK1D RACK1 NACA NVL NT5C2 PCK1 CFL1 ALKBH3 INTS6L CALM2 DLG2 UBL5 RPS3 UBR3 RPL39 DDOST IQUB STK36 UFL1 ACTR3 KCNH7 BAZ1B NUP210 EFCAB5 SPAG1 SF3B5 RPS21 MORF4L1 DYNLT1 ACAT1 RFC5 RHOA MARCHF5 PCDH11Y PSMD12 NCSTN MIF KCNMA1 H4C1 AKAP17A CLTC DYNLT2B L2HGDH OXCT1 H2AC1 RAC2 SDAD1 SKI ZNRD2 UCHL5 CD63 DNAH10 SPINT3 CLIC4 GK GATM TRAPPC11 UBE2N PIH1D2 SGSM1 MIIP DYM PBX3 SSR3 RPS3A KIF3A CTSD GNA13 TMPRSS2 MSI2 PDIA3 PCDHB10 GDI1 U2SURP CXorf58 CETN1 COPB1 PICK1 RBBP6 SELENOF MLX FBN2 TRPC6 CNOT1 EXOC1 RAB27B VPS52 SUGT1 EFHC1 DYNC2H1 QPCT PRPF38B IPO5 PPIG SNRPD3 TXNDC9 MAP3K3 PPP1R16B DNAH5 ARL8B SERP2 NUP205 STAM2 NSA2 RUNDC1 WNK1 PPIL6 FAF2 LONP1 DNAH1 KDM6A GPC4 RANBP10 RNF217 TRIM9 FTSJ3 CERS2 PIGT CCT7 SEPTIN7 MRPS35 CHERP EPN2 CPNE5 CHMP1B OSBPL2 ANKRD17 CHORDC1 UBE2G1 AGPAT5 COQ5 C1GALT1 SRPRA YIF1B MANF RPL27A C1QTNF3 CTTN SSNA1 YBX3 TWF1 CCDC93 PDS5B SHANK3 CELSR1 YBX2 EML1 ZBBX RALA CCNT2 DTYMK CA13 GART EXO1 CBFB DST OGDHL CFAP52 NME1 ARIH2 RPS20 RAP1B HDAC2 CFAP161 DYNLT5 AHCYL2 DDX4 IMPA2 INPP5A PLEKHM3 CEP78 DPYSL2 LRRC45 SLU7 COL11A2 AGAP3 VAMP1 MOV10L1 TRAF5 LTA4H TXLNA MFAP1 DRC7 CFAP57 PSMD1 DNAAF10 RSPH9 NCLN ATP6V1B2 TSPAN9 CNTRL GLIPR1L1 TNKS RPS6KB2 MT-CO2 CEP104 MDN1 EMC2 TUBB4B RGS7 SLC30A9 PPFIBP1 SLC39A7 ADD1 ARFGAP2 DNM3 EPB41L2 RUVBL1 COA6 EMC1 ALDH3B1 HMGB1 ILK CDC42BPA MTRFR RBSN RABGAP1L MAT2A ATP10B CEP95 KIF15 POR CTNNBL1 ACTG1 ACSL4 DPYSL3 SNAP25 AK2 CCT5 CPNE9 SLC12A9 CEP83 KIF3B TEKT1 BRD3 COPS2 PKN2 MYG1 CCDC180 FAU TENT4A SOAT1 KDELR2 RABGGTA ABCB4 RMDN1 ATP6V1C1 RPL6 PTS YPEL5 NUBP2 PSMB4 CNOT6 TRA2B LRWD1 CSNK2A1 ASPSCR1 RPLP0 TLE3 GAPDH BBOF1 TBCA HECTD1 SPEF2 NAA15 SNRNP70 AP1G1 COQ2 E2F4 SLC25A24 STK3 SF3A3 GLIS3 TSNAXIP1 POLR2B FLOT1 COG5 POLA1 HSPA5 RSRC2 PIBF1 SND1 TSFM CNTN2 CC2D1A IFT81 STPG4 DLAT HELZ2 PCSK2 CPAP MSH4 MAN2C1 WDR47 THOC2 HMG20A SLC38A11 GHITM NAA20 SUPT16H TPRG1 INPP5F PPP1CA ARPC5L MRM1 SIK2 TMBIM1 EIF4H GNAQ CACNB1 HELZ STK39 CFAP53 DMD FBXW11 KCNAB2 PI4KA VMP1 SUPT6H BTF3 LARP1 PIM1 RP2 CATIP CFAP77 NPEPPS EIF5 GPT2 PSMB7 CDV3 STXBP1 PRKDC NEK7 TXNRD1 SRSF10 CBL RNASEH1 DNAJC7 MYL12B VPS35 STIP1 PCDH1 PIK3C3 ATIC CCDC33 RAB8A MARK3 GRAMD1A LIN54 CNP IWS1 SCN2A RECQL UPF3B PGLYRP2 CADPS CFAP210 MYO6 SNX25 AP1M1 SCAP CLUH CISD2 TMEM50B PPP2CA RPN1 ALG2 HMCN1 TSPAN17 PCDH9 GSR EPC1 METTL25 CUX1 DAB2IP ZMYM2 CLIP1 OXR1 AGO2 PIP4K2B TSTD1 GLG1 CACNA2D2 VPS45 ENY2 NUCB1 EIF5B LBR TENT5D MYO1E CLSTN1 REV1 DDX39B TPR MGAT1 PRDX5 RPS10 BPTF PRDX3 UBE2Z DBNL UBE2G2 CLPX SLC25A30 COX11 CPSF3 AK9 CNNM2 ENPP6 EIF5A GLIPR1 API5 GNB4 SMG6 CFAP54 RPL7A IQCH ANK3 AMD1 XPA TMEM14C DBI RBM8A DHRS12 USP5 LRGUK AGO1 LOXHD1 COL5A2 MT-ND5 FUT8 NCOA5 SCO1 TRPA1 GLRA3 CCDC57 APP LUC7L3 GNG7 COL24A1 SMU1 COTL1 PGM1 EIF3C COASY CUL1 FERMT2 DRC2 CFAP43 DDX21 SNRPB RAB2A NAA40 CDK11B SNRPF MROH1 ACTN2 KHSRP TPGS1 CALR ADA SPTBN1 IPMK TRAF3 RPLP2 ERLIN2 PIGP IFT140 ASIC5 XRN1 RIMS2 NDUFA12 CAMSAP1 PRKCI RBBP7 FAM135A BAP1 MTSS2 HUWE1 DGKQ STX5 OXA1L NUDT9 GRIK3 CCDC66 RPL11 FBF1 PURA U2AF1 DNAJC8 ATP6V0C COPA TCP1 NARS1 SF3A2 NUDC ERH TP63 DRC10 DDX46 FAT1 GLUL PRKCSH CD9 TPD52L2 FLCN WDR70 TPI1 CCDC61 NDUFB9 LEMD3 VPS29 WDR83OS LEPROT TSPOAP1 CEP43 CYB5R4 RUSF1 PC MORN1 AP1S2 SFSWAP PSMC3 STOM LMF2 JADE1 PARVB CNOT7 CCNK ANAPC4 SDHB CCDC88A YTHDF2 EIF3K PSMC5 EIF3F ZNG1B PRKAR2A HERPUD1 ACTB PLK1 ZCWPW1 MKS1 TTN GFM1 HSP90AA1 SPAG8 STXBP5 SLC15A2 WASL SF3B3 ATRAID PRMT8 CFAP107 MYL9 STOML3 PTRH2 GPX4 CANX TOMM70 DHX38 CS RBPMS HEATR4 UNC50 HK2 SLC25A12 SCAMP1 TEKT2 RPL5 CFAP157 RPL36A UBAC1 OPLAH NELL2 GCC2 ECE2 SMARCA5 ABCE1 OLA1 TRPM3 NOP56 EXOSC7 RPS13 NDUFS5 MIMS1 CEP135 EPS15L1 PSMD3 GRIN3A HM13 NRXN1 TMEM222 NNT DVL2 PGD IPO7 PPFIA1 CREB3L1 YTHDC1 PITPNA EDF1 CDKL1 RAD50 CNTNAP2 TENT5C RPS23 SNX32 ABHD18 RPL18 KIF27 PCCA PKM ARCN1 MAPKBP1 DMXL1 FRYL SART1 CAV1 THOC1 PITPNB CHMP4A SLC40A1 UBE2B FLACC1 STK38L FSIP1 CRYL1 SYT14 TRAPPC10 ZNFX1 SNRNP200 NFAT5 EIF3A BRF1 CLCA4 MORC2 PDCD11 TTLL7 A2ML1 KDM5D DAGLB UNG MBLAC1 SYP SART3 PI16 ALDH6A1 SUGP1 NDUFB5 PSENEN PBRM1 MRAS FAM13A BEST2 SDHC SRGAP1 ANKRD44 UBE2M PAFAH1B1 SEL1L3 GPATCH3 CCDC191 RSPH14 PDE4D UQCRQ FZD4 CBX3 DDX23 MAPK11 RPS16 EGR1 PGRMC2 TRIP12 ATP5F1B ITGB1 EIF3E CFAP276 TRPM7 SPTLC1 EGFLAM TUT7 BANF1 ADH5 DLD AGAP1 CFAP69 KDM3A YME1L1 HYDIN CYCS SARNP TAF1 BBS1 CERT1 FBXW10 PGK1 UBR4 FAM120B MYH11 ADAM23 EIF3D HSPA4L ARPP19 TOP1 NCOR1 SF3B2 HNRNPL VCL EHD4 LSM14A DHX9 RBM18 IGFALS CTPS1 TKT VWA3B USP2 EIF4E1B LRRC27 FGFR4 SPAG17 KIF19 TRAM1 DNAJA4 TRA2A NUDCD3 LZIC YWHAZ P2RX4 EIF5AL1 ATP6V1E1 NPHP4 MFN1 AP3D1 MRPS16 STK4 CDC42 KATNB1 C1orf50 DRC11 EIF1AX TIGD1 RASGRP3 SMC1A SNTB1 TRAF6 HSBP1 LRRC59 APMAP DNAAF3 ARFGEF2 MADD BAK1 PDXDC1 SDHD KHDRBS2 NUB1 DHX8 DAXX GTF2A2 BBS2 DCUN1D1 MED14 GOT2 RBM10 ZGPAT SPTAN1 CHD6 NDUFV1 STOML1 ATP6V1D WAPL MDH1 UBE2D2 CPOX RPL8 VBP1 LETM1 TH DAD1 CIMIP1 DNAJC2 ROPN1L CLASRP TEX2 RAB3C NDUFS4 SAXO1 TMED2 SAR1A ATAD3B PAK3 KIF2A DDX3X EIF1B RBX1 SPCS1 SF3B6 CBX1 DYNC2I1 NFIX PKD1L2 SDHA OGT CDK18 USP6NL RTN1 SRRT ZNF346 RAD54L2 GPI ARL16 COX4I2 RPGRIP1L TLN1 RILPL1 ONECUT1 PSMD10 MYEF2 EIF3M BCL7A MAPRE1 SMYD1 EXT1 ASF1B SLC6A5 CFAP184 LRRC56 STUM ERCC4 RBBP5 TSPAN11 LRBA FKBP8 PHKB MFN2 SDF4 ENO1 COPZ1 AAMDC DNAH9 IDH2 ESD RAB11A CLK4 DNLZ NDUFS1 SUZ12 POGK CKAP5 RASSF8 CHD9 TSGA10 RAB28 RPL35A VWA5A TRAF4 DNAJC1 RPL12 CALU NAV2 NELFB CFAP44 SLC35E1 FTH1 LENG8 ZFAND5 PPP2R1A PABPC4 RIGI AP2A2 CHAC1 GMFB MYO15A DNAJC11 QDPR AP2M1 STK10 WDR49 SYT1 LRIG2 CCT2 ST13 MRPS9 CPE MVP PPP1R12B NR6A1 CFAP206 RPS19 XBP1 HCN1 DUS2 TRPM2 REEP5 CCNG2 SUPT5H HNRNPF PGBD3 GYG2 ATP8A1 GTPBP1 CSNK1A1 NUDCD1 SRPK3 UTP14A TXN ARF5 INSR RPS12 SCLT1 MIB1 REV3L PTPN23 NOP10 CEP89 RPS9 TXNRD2 FKBP4 SYN2 CDC37 XIRP2 RPS4Y1 ATP1A1 AFG1L ARHGAP8 HTT AK1 PELI2 ZNF878 MAPK10 NDUFB8 LHFPL6 METTL17 TUFM LRP4 PFDN4 GPCPD1 MAP3K2 MDH2 LIN7B DENND5B VDAC1 EMC3 STRIP1 SAXO2 PTBP1 RAB7A TEX9 RPS14 LAMA1 SLC4A10 SF1 ADSL RPS2 ITSN1 CNBP UBA1 AARS1 HSPD1 TMEM107 UQCRFS1 RPL32 PTPRJ MCM5 ZNF226 RCC1 CCNY ATP10A RPSA CMPK1 MRPL12 TPM1 TDRKH CSK LASP1 ZC3H12C GABARAP TXNDC11 PELO SEC11C COPS3 PIWIL1 ELOVL3 PTK7 SPEN DCP1A ARF1 FTCD TTC38 CCDC170 TPT1 CELF5 RTRAF HTATIP2 ATP6V0B DPP3 MSN SRSF1 TBC1D31 ACE TEP1 CHAT PTPN4 LUC7L RPL24 SAP18 SYNGR2 COX5A HSF1 IFT172 NUCLEOLIN PDCD4 CROCC SDCBP KLKB1 SORT1 NPHP1 ODAD2 BRAP RAD23A ACSS3 CLPTM1 AGO3 FXR2 ADARB2 PPP2R2A TRAP1 COPS6 FMNL2 RPL23 PAN3 U2AF2 MRC1 RPL21 ZNF333 SBF2 RPL26 TPM3 HPGDS ODC1 PFDN6 RPL13A HNRNPDL ISCU APAF1 SSRP1 CHMP2A MXI1 XRN2 CCDC39 SRGAP3 DYNLRB2 HPCAL1 RECQL5 RSPH6A RBM25 IKBKE DDX17 PDIA5 NAPEPLD SKP1 SNX2 UBB EIF4A3 CAPZA2 TECR CHD2 SLC2A3 SF3B1 PROX1 SOX2 SDSL CCDC81 TOP2A EEF1A1 ARHGAP15 LRRC4B DOC2B HDLBP ARHGDIA CYB561 DYRK1A SLC25A11 NEMF FRMD5 RALGAPA1 PFDN2 PCCB PPEF1 AK7 TMED10 CYLD TAGLN3 XRCC5 ETFB RAF1 ODAD3 P4HB ASNSD1 PHB1 PRSS12 MRPS5 VCP HIP1 PAK1 EIF3I HERC2 TTBK1 TBC1D13 SSR2 MT-CO1 DIP2A SELENOM LARP1B RUVBL2 MPP2 SYMPK HEATR5B MNAT1 GRK6 BBS7 RPL28 COPG2 KDM1A KIF1A FKBP15 SMC4 PPP4R3A RPL36 GRIA1 GOT1 VPS28 RNF31 PHACTR4 TIGD6 ETF1 SNRPC WDR35 TMED4 CFAP91 SIN3A MAN1B1 TMEM33 ZBED8 TM2D1 RPL38 APBA1 RPL37A TMPRSS9 SEC61B ASL ACTR2 TLE4 VDAC2 SLC9B2 TRIP11 RBM22 MYCBP2 MARK2 DYNC1I1 ACADL CCT4 CDC5L TMEM129 PSMA4 PSMC4 NEK1 CFAP45 SET OTOF ACTR10 CYFIP2 DNAL4 GSTM4 FHIP1A SPON1 MAPK1 RSPH4A SPCS2 RPL17 NDUFA13 HSPE1 CACYBP SOD2 WLS GRIN1 SIX6 MRC2 STRN RSPH3 MYCBP MPPED1 AFG3L2 POLH NOMO2 CAP1 CLCA1 KHNYN EIF3H SLC24A2 MAN2A1 CEP162 GTF2B BKGD NME8 CASP7 NDRG1 ANK2 SNX27 MAPK8IP3 TRPT1 FGFR2 TIPE1 FYN BSDC1 CHMP5 DLEC1 RAB11FIP3 IFT74 NDUFAF3 SLC30A2 ATP9B RIIAD1 CORO1C PNN SIDT1 RIBC2 TUBA1A MYL1 SRSF4 STIM1 SEC31A MAEA DNAJA3 ENPP4 ACTN1 RAB39B IFT20 HADHA ARHGAP21 LMNA RPL13 SRP72 FABP7 DNAI2 CTR9 DAPK1 DNAJC25 RPL7 RPL27 UBE2V1 RCN1 FOXJ2 SLC16A12 DNAAF4 MICOS10 RPL29 SPDEF GCN1 PPME1 ITGA5 FAF1 NRBP2 ADAM10 RRM1 PPP3CA GLIPR2 EPB41L3 ELAPOR2 KIF26A RPS15 DPYSL5 SGTB KDM1B HSD17B10 CCNL1 MCAT TUBA1C PYGM DYNLL1 MACO1 EPB41 CYB5A TAOK2 UNC5B NIPSNAP1 MLH1 RIPOR2 GANAB UFC1 DDX6 POLG GNAL RPN2 POLRMT SEC24A CCDC157 LCMT2 CCDC146 DYSF VAPA PACRG EPRS1 EMC10 BBS5 SNW1 CFAP251 FLOT2 CIMAP1A ABCC1 DNALI1 COL11A1 MT-ND2 MCM6 UBXN4 AK5 UQCRC1 HNRNPA2B1 ENTPD1 LTN1 VPS13C CRKL COPS7B CNOT4 PNPLA7 SPG7 CDIP1 GPATCH1 BMS1 BTRC SPRED2 RAC1 SEC13 CCDC28B SEPTIN4 ASH1L RNF123 AHCY METTL14 DCDC2 CACTIN DICER1 TEKT4 SELENOT KRR1 RNF185 ATP5F1A RAN PLAC8L1 CCDC63 CELF2 TUSC3 CACNA1H GLRA2 ATP5MC2 ZC2HC1A ARRB2 UNC80 KMT2C SMARCC2 MAP3K4 CAPRIN1 SETMAR DNAH7 ALDH2 ELOC RIC1 MTA3 TTLL9 NCAPH YWHAE FANK1 PDE2A ANKAR RPL3 NAP1L1 POU4F3 TENM2 RBM39 EDC4 SRP68 MPDZ SYK SSR1 RPL22 PLCE1 PRPF8 PAPSS2 PARP2 RPS25 PRPF6 DPP6 H2AC20 GGT1 FAM32A CFAP65 CFAP58 CYC1 BUD31 SMARCB1 EBF3 APEH CFAP298 NME2 SMARCA4 RNF40 NUP50 NDUFA8 CAMK2D ILKAP PARP3 SPAST TIA1 TEKT3 CAPN9 NSF GPR107 TNIK DSCAM CCDC13 SELENOW KIF1B CIMAP2 NICN1 MRPL46 NOSTRIN PNKP USP14 AGBL2 HS6ST1 KPNA4 CAPN3 RPS7 SEC61G WDFY3 HEXB SF3A1 LRRC47 CLTA RPS5 CLINT1 RPS8 MAGOHB NEO1 TIMCC PSMD4 WWOX KAT5 GSK3B WDR86 CAPSL PKD2L1 DAZAP1 PRKAR1B FBXL2 USP7 KIF17 YIPF3 RARS1 UBA52 ZDHHC2 EXD2 CFAP100 RYR2 GRPEL1 CAMSAP2 ABCC2 TMEM242 PHTF2 COPB2 ACAD9 SYT11 TOMM40 RPS11 PRDX2 CFAP61 CEP131 HTR1A DNAH3 DDX1 CCDC77 CCNQ GRAMD1B ANKUB1 DHX58 BCL2L1 GNAS HNRNPUL1 RPLP1 QPRT RAB6A MAP3K7 CCDC40 PPP3R1 PRXL2B RSBN1L ZRANB2 UQCC1 ACSS2 ERC1 MAP3K5 DYNLT4 NOTCH2 ATG3 LYPLA1 SPATA6 ME1 MSI1 HSP90B1 AFDN UBR5 RPL31 PTPN11 GFPT2 MORN3 GABRB3 FKBP2 GTF3C5 EIF4G2 ZNF207 PTPRN2 MT-ND4 AQR METAP2 DNA2 GTPBP4 WSB1 KIF5B DRC1 KIAA0513 NISCH FAM221A RPS15A RPL18A

Column: elife-107718-supp1.xlsx-Cl_1_4-symbol
Genes (1805): SDHC DYNC2H1 BBS2 UQCRQ MT-ND5 ARHGAP21 GNAO1 A2ML1 GPR107 INTS2 PI4KA RTN1 TBC1D13 AGAP3 AGO2 SPAG1 PRKACA CAPN9 ZFYVE26 LRWD1 CCT7 GLG1 YME1L1 PTPN4 PAK3 RSPH14 DAB2IP GART RAB3C RAB8B ATP6V1E1 TTBK1 DMD EFHC2 EIF5B HUWE1 ABCB4 TUBE1 IFT80 TMPRSS2 SANBR MANF RPL24 OTOF TRPC6 GCLM EPB41L3 GPC4 PHF7 GLRA3 CHD9 ACSS3 SLC16A12 H2AC20 DIP2A GNAL C1orf50 SETD2 NAA15 BKGD CCT5 PNPLA7 RPL7 MT-ND2 TSFM VPS29 MARK3 EEF1G PRPF8 VPS45 PPP2CA SLC39A7 HERPUD1 NEK8 FBN2 HNRNPD MYEF2 MAP3K4 ATP10B DNM1 CPE EXOSC7 CCDC88A KIF3A ACE TNFAIP8 COL11A2 NALCN TCP1 DBNL STIM1 RAB11FIP3 PAK1 STRN RAB11A TXLNA NF1 BCL7A P4HB MEIS2 COTL1 EIF3E RPS19 MYH11 DNAJC7 PACRG PDIA3 DDOST RUVBL1 MIMS1 RPL5 CPPED1 DAZAP1 ARF6 MGST3 OXA1L RNF123 RSPH9 ODAD3 ATP6V1G2 PC HMGB1 FLACC1 SLC5A7 MDH1 COPB2 POLR2K SRGAP3 ADRB2 COA6 ZNF333 RAD50 UBB KIF3B MIIP ENPP4 LCMT2 PURA RPL28 RBBP7 CHMP6 EIF4A3 RPS25 ATP1A1 SDHD STK36 KARS1 EIF3A GTF2A2 ALDH3B1 HK2 CLINT1 UNC13B PPP1CA RPL39 RNASEH1 ZMYM2 UPF3B MAU2 RAB6A FNBP1L TENT4A WAPL RSPH4A CFAP43 TOMM20 ELAPOR2 HECTD1 GTF3C5 ACLY USP2 DNAAF3 DOCK9 ETF1 MORF4L1 MT-ND4 RPL6 DNAJB13 DSCAM FXR2 GLUD1 COPS6 CALU CAV3 UBA1 TMBIM1 ATP5PO SGTB CETN1 RCN1 ANK3 MYL1 RECQL5 CHERP SPCS2 LOXHD1 SRGAP1 UBE2B PCDHB10 PRXL2C RASSF8 MYG1 EIF3H DYNLL1 CSDE1 AK9 TDG DHX8 DPP6 HERC2 PKD2L1 RAC2 CSK ABCE1 PPFIA2 PPP2R1A COPB1 GPX4 RPL35A MAP3K12 CNGA3 APAF1 SLC6A5 TSPAN17 ENKUR RBM10 CFAP69 DRC7 PBRM1 UBXN4 CAPRIN1 DIP2C KRTCAP2 CLTA KIRREL3 PHACTR4 FMNL2 CHD4 ARHGAP8 MYL12B DNALI1 SPRED2 VPS13C NUDT9 CDK12 ZC3H12C MCM6 FAM221A AQP4 MYOF VDAC1 CCDC63 COPZ1 EXOC5 ATIC MOV10L1 TEKT2 TENT5D DNA2 PCCA NUDCD3 TIGD1 EIF3B SRRT DDX5 ACSS2 PCDH9 SELENOO CA13 SSR2 FANK1 SEC61B CCNK PIP4P2 SRPRB ODAD2 PHTF2 IFT57 SPCS1 PCSK2 DNAH9 CDV3 DCTN1 GPCPD1 DYNLT4 RUSF1 KHSRP CCDC146 SLC25A12 CFAP107 NIPBL ATP5MG ME1 SEPHS1 DPYSL2 HSPG2 NCAPD2 PRPF38B SCLT1 EDF1 EPRS1 LIN37 FSCN1 DYNC1I1 LRGUK CKAP5 ASH1L KDM2B CCNG2 DYRK1B CHMP5 STXBP1 PTPN23 NME8 ANKMY2 CHRNA4 RPS13 SLC46A3 CASZ1 LMF2 EIF3F SEC11C RNF40 NCOR1 UCHL5 IPMK ACADVL NISCH GATM GK CCT4 CACNA1H PPIG SNRNP200 BIRC6 TRA2B PDCD11 P2RX4 API5 KCNAB2 PAPSS2 GRIK3 IKBKE ARCN1 RPL29 KDELR2 ULK4 PRKAR2A TCP11L1 RAB5A LIN7B DGKQ RPS2 CAMSAP2 TBCA AMD1 RPS20 TRAF6 SUPT6H CEP104 TMEM138 RPS9 TTC29 TRA2A SMARCC2 NEMF MTRFR MFN1 CETN2 MAPRE1 LARP1B NUCB1 CASP8 CPNE9 SEC31A CCDC81 SKI APBA1 RPS16 HSPA4L EWSR1 TBC1D30 MYO1E NKX2-4 RSPH3 NDUFA9 WNK1 CHORDC1 CASP7 CFAP100 BANF1 CMC1 SELENOW CDK5R1 RPL32 PGLYRP2 MRC1 USP6NL DMXL1 PRKCA ELMO2 EIF3I POLR2B RPL18A PELI2 TOP2A CANX EIF3D MGAT5 UBE2V1 DCP1A GRPEL1 CORO1C SMAD3 RAB1A VBP1 MAP3K2 LARP1 NVL CELF5 RARS1 HSP90B1 DBI CLIC4 DESI2 COPS3 PSMB1 PARP2 CFL1 GPANK1 CASK CCNT2 GPATCH4 ZNF287 SYT1 PCNA CD151 CCDC57 ARFGEF2 MDH2 SETMAR ZNRD2 NCOA5 SCYL2 CDC50A RILPL1 TRHDE RECQL VAPA RPL37A KIF19 DTYMK AKAP17A PRKCSH CYB5R4 RPL12 ITSN1 CLASRP RFC5 YBX2 RPLP1 EIF1B TPRG1 SUGP1 ALDH2 DDX46 UBE2G2 TRMT1L INO80 SIDT1 MAP3K5 LRRC63 LIMS1 CCDC33 ERCC4 STOML3 CSNK2A1 TH HSPA5 UBA52 ALDH6A1 NR6A1 RGS5 STIL NOS1AP GRIA1 CYTH1 POR PRPF38A PELO CRKL COPS7B HNRNPF RPS12 DNAH6 METTL25 RPS3 XRCC5 TAOK1 PICK1 PIK3CA FAM227B YIPF3 BCAT1 PDE4D SLC2A3 MAT2A CLXN B9D2 SMARCA5 CFAP54 EXOC1 MRC2 OSBPL9 KIF1A NAP1L1 ANAPC4 RMDN1 MAP3K7 SDHB RPL8 IQUB CTR9 SPCS3 EIF4H FKBP8 H2AC1 RAF1 CELF2 TRAM1 ASNSD1 KIF2A COL5A2 ASL MRPS5 CUL3 CEP83 PGM1 DNAJA4 PKD1L2 DRC9 FNDC3A SIN3A RPS14 EPC1 RPS23 COQ5 GHITM CTTN SLC9B2 YBX3 UNC50 TRAF2 ECT2L DRC11 MRPL12 PRDX2 RIPOR2 UQCC1 GRIN3A DDX3X ZRANB1 CLPTM1 OPLAH CFAP20 CLIP1 VPS4A TMEM216 CFAP206 PTBP1 TENM2 TPGS1 CHL1 SND1 TIA1 C2orf81 LRRC45 GABRB3 CFAP161 CCDC180 OSBPL2 EML2 CLSTN1 ALG1 TSNAXIP1 REV1 RPN2 UBR3 PPM1A IGFALS ERBB4 MADD GNA13 FBXW11 EGR1 TMEM222 SYAP1 HCN1 RPL19 GABARAP TBC1D19 SART3 WWOX TPI1 TM2D1 FGFR4 DOCK1 CCDC112 CROCC ARHGDIA EEF1A1 CFAP52 PSMC4 GANAB TPR AP2M1 BSDC1 RIGI WDR70 PDCD4 ERICH6 SPATA4 RPS6KB2 SOAT1 TMEM129 CACNB1 DRC4 TUSC3 MPPED1 PDIA5 PPFIBP1 CLSTN2 PGBD3 SRP72 FBXL16 EFHC1 SF1 KDM6A ATAD3B GOT1 BPTF MYCBP ANKRD44 ILKAP ISCU RP2 POLR2A SOX2 COL4A1 TXNDC9 NAA10 RPL31 TECR GLUL UBE2D2 SLC15A2 DYNC1H1 DPP3 DNLZ SDF4 LZIC NUP50 PCDH11Y DLAT SMDT1 GFPT2 SLC4A10 TUFM FABP7 CREB3L1 SDAD1 SNRPD3 H4C1 SELENOT PKM PRMT1 OMA1 GGT1 IFT56 SNRPF ARPC5L HEXB ARIH2 RASGRF1 SYDE2 KIF27 DHX9 UTP14A SET TRAF5 RCN2 MIB1 CAMK2D FAU MPP2 CACYBP SFSWAP TRPA1 GTF2B CPOX ADAMTSL3 WDR49 HNRNPDL DLG2 VCP HELZ CACNA2D3 NRBP2 CHAT PLCXD3 CACTIN NARS1 RPSA CNNM2 ATP8A1 RTF1 APP POLRMT RPL36 MBLAC1 SCO1 IMPA2 KRR1 EPB41 UNC80 ATP6V0C IFT20 PSMA4 CCDC170 FAF2 PTRH2 PSMC5 TOB2 PRPF19 RPS28 TOGARAM1 SNAP25 SLC12A9 DCC SMC4 RSPH1 GCC1 KHNYN RPL23 ADCY9 SAP18 WBP2 SAXO1 TENT5C DOHH PDS5B FZD4 NUDC FABP3 SNRPD2 GFM1 SEC24C STK3 KLKB1 DICER1 RBM39 PSMB7 HNRNPUL1 PTK7 LIN9 ZNF878 MICOS10 HTT NIPSNAP1 UBE2L3 FAM32A MLX DZANK1 RACK1 ZNFX1 RAB8A NUDT18 PRSS12 SHANK3 CXorf58 RASGRP3 KCNH7 USP14 NACA UFC1 CDKL1 PBX3 CCDC191 ZMYND11 CDC42BPA TKT PGD PSMD12 DTNA PCK2 SUZ12 MYCBP2 GDI1 GCN1 PHB1 SPAG8 TPD52L2 ST13 TTC6 NOTCH2 USP7 GRIN1 TSPAN11 ATP5F1B GAPDH TRAF3 ZDHHC2 CDIP1 CFAP61 EIF1AX TMEM107 ADA HEATR4 GPD1 OFD1 PSMD14 PGRMC2 ACAA2 LSM1 TXN SYN2 SART1 MYO6 VPS35 SEL1L3 IQCH U2AF1 LRRCC1 PRKCI FHIP1A CADPS CPED1 NOSTRIN RAB39B GCC2 RCBTB2 C1QTNF3 U2AF2 MORN1 RUNDC1 DHX38 CWC15 NEO1 CD63 RALA SUGT1 RNF217 RPS10 DNAJC8 CLK4 SRCAP MSH4 TTC21B IVNS1ABP ATP6V1B2 DDX42 DNAJC1 BAZ1B RYR2 GLDC KDM1B UBE2N GRAMD1A CNOT6 PRKCE PSMD3 TUT7 TLN1 RNF2 MIF ZRANB2 LRRC4B ENY2 COX5A SNX27 RPS17 VMP1 AHCY CYLD CTSD TBX2 SPAG6 FKBP15 RPLP2 ODAD4 SEPTIN7 AFG1L NDUFB9 CDK18 L2HGDH GOT2 CEP95 LHFPL6 NDUFB8 FARS2 CHMP4A TPM3 ZNF207 ATP10A ARPP19 AK2 TMED10 TOMM70 DNAH2 PRP4K PCK1 NUP205 COG5 POLA1 SAR1A TEKT1 RPS11 ATP5F1A YPEL5 SUPT5H CCDC83 COPA DNAAF4 INSR ARF1 NDUFS5 RBM8A KIF15 ACTB TRPM2 WDR46 EIF4G2 BTF3 RMND1 FYN PSMB4 PIK3C3 CCDC39 MTA3 NPHP1 CTNNB1 BAP1 PKN2 SMARCD1 DUSP10 STXBP5 IFT122 ADD1 DNAI3 DDX39B NDUFB5 CALM2 MTSS2 SH3GLB1 DDX17 PAN3 DYSF ECE2 AGPAT4 RIBC2 ADARB2 SNRPC U2SURP AGAP1 TCHP PSMD4 FBF1 TM9SF4 STOM KIF1B CYB561 GPR158 FRYL IPO7 DCDC2 GSTM4 MAP4K5 FGFR1OP2 ADAR CEP290 EXO1 MRAS CYB5A EHD4 DUSP14 SYK RRM1 PPIB SPEN CAPN3 CUL1 TUBB4B CTPS1 PDP2 CHMP3 NCSTN HMGB2 HSF1 TIMCC LIN54 LEMD3 TEX2 RPS4Y1 KHDRBS2 CHD6 NCAPH CIMIP1 ONECUT1 ZBED5 UNG EPN2 MAPKBP1 LRP5 CFAP126 RPL21 RIC1 WASL DRC1 RAP1B SF3A2 CEP135 ERH TEKT3 PPP1R12B RABGAP1L TMEM50B KMT5A LHX2 MAPK10 SF3A1 ACTG1 SLC12A5 PPP4R3A ZBED8 BBS7 SNW1 NFAT5 HIP1 RRS1 KDM3A PHKB SNX2 RAPGEF4 KCNK3 MSI1 SPTLC1 EDC4 ANK2 KATNIP CFAP251 MDN1 ARPC2 YIF1B SYP MRPS16 RAB7A EIF3M CFAP157 ACSL3 GTPBP4 ZMPSTE24 ATP9B MACO1 RPS15A CFAP77 NTMT1 DNAJC2 FSIP1 UNC5B RPS21 RHOA OSBP2 NSD1 IFT172 PRDX5 POGK DPYSL3 PFDN6 TEKT4 EIF5A LUC7L3 PI16 AMPD2 PRMT8 PRPF6 NME2 HSPE1 LUC7L SLC25A30 ZGPAT DAXX EGFLAM CHAC1 NSF FTCD UBAC1 PNN EIF2S3 YWHAE EMC3 TRPM3 RPL13A NAA20 UBL5 CS BBS1 INPP5F ARL8B RBM22 CSNK1A1 FERMT2 NME1 HELZ2 SMC1A ACADS UBE2I LRRC71 DYNLT2B GAR1 ERLIN2 DRC2 ANKRD17 CLCA4 PIM1 EMC10 DNAI1 CACNA2D2 IDH2 SNRPB MRPS9 CBL INPP5A YTHDC1 CPSF3 PCSK1 SMC3 DYM ACTR2 KAT5 SARNP EXD2 RASSF1 ARL16 SLU7 COX4I2 ACBD3 TMPRSS9 EFCAB11 LMNA SCAI PITPNA GLIPR2 SEC61G LTN1 DDX21 BRD7 UBE2Z CEP120 PA2G4 RPL11 LRRC56 RBM4 STIP1 NOP10 GPI TMED4 BMS1 KIF5B CLK2 LRP4 DNAH3 ULK2 CEP162 UBR5 DUSP6 FLOT1 RBX1 NCKAP1 HSP90AA1 RBM25 TRIP12 RAB28 MINDY4 FLCN ZC2HC1A NAA40 KIF17 RANBP10 CBR1 BTBD10 GNB5 WDR83OS ATP2B3 DYNLT1 RAD54L2 NUP210 FKBP4 THOC1 IWS1 DOT1L MFSD6 PCDH11X SLC38A11 AQR NEK7 TAF1 DNAAF1 XBP1 NDUFA13 STT3A OGDHL COASY SMYD1 NEDD8 DNAJC11 NRXN1 CDK11B METAP2 RYK CLCA1 ADGRL3 NUB1 BRD3 QDPR PRKDC AFDN SOD2 LONP1 ATP5MC2 PABPC4 ELOVL3 VWA3B MAP3K3 STX5 DLD RBBP6 BBOF1 SGSM1 WDR86 SDCBP TPGS2 NPEPPS NOP56 DGKB SIM1 RPS5 CYFIP2 CNOT4 BRSK2 HOOK3 ARFGAP2 DNAH5 SAXO2 ABCC2 CBX3 AFG3L2 CNTN2 SERP2 EMC1 RPS8 SF3B1 VTA1 TEX9 RIMS2 MAGOHB CEP78 PARVB DDX6 PAFAH1B1 COL11A1 NCAM1 RBSN METTL14 LBR ATP6V0B RAB4A FAT1 AGO3 HTR1A ATG3 GRM5 PARP3 MNS1 GNB4 STXBP2 ELMOD3 DENND5B NAPEPLD TMED7 ADH5 HM13 SSR3 CFAP58 VWA5A UBE2M AK7 CIMAP2 NDUFS1 AP2A2 SDSL EIF5 UBL3 CCNL1 PPEF1 SSR1 STK4 BUD31 CC2D1A EIF4G3 AHCYL2 YTHDF2 UQCRC1 HPGDS ZNF346 SELENOF CNBP TDRKH CELSR1 CREBBP GPC6 DRC10 SCAPER SF3B2 TRIP11 CBFB CFAP53 CAV1 THOC2 RPL38 AHI1 PSD3 CAPZA2 MCC NAV2 FRMD5 PSMD13 ACTN1 HDAC2 CAPSL RGS3 PFDN2 SRPK3 FKBP1B DNAJC3 NPHP4 CYC1 SUPT16H CFAP298 ZRSR2 CFAP91 GNAS JPH3 CCNQ VPS28 TLE3 MYO15A SRP68 KIFAP3 XRN2 BEST2 CNTNAP2 ACAD9 GNAQ PRXL2B C10orf53 MROH1 FAM120B EFCAB6 ACAT1 SRSF4 MTHFD1 TTLL8 CCT2 SYNGR2 GLIPR1L1 LSM14A ZFAND5 FLOT2 KCNMA1 TPT1 NDUFAF3 HMG20A PIBF1 APEH TUBA1A EXOC3 IMPDH1 YWHAZ MAEA GLIPR1 DYNC2I1 MAPK11 CRYL1 COQ2 CNOT1 PGK1 SGSM3 CSNK2B LZTFL1 POLH SORT1 AP3D1 ACTR10 RPL3 USP5 SSRP1 EML1 CNTRL EIF3K DPYSL5 ADAM23 ILK DNAJA1 SRSF6 RERE IFT81 SCAP SMARCA4 CFAP44 SNX32 LENG8 MFAP1 SCAMP1 LAMA1 TRIO VDAC2 MT-CO1 RIIAD1 STK38L RPL18 SDHA LARS1 CCDC157 BCHE KIAA0513 TMEM14C TOMM40 MIEN1 GLRA2 HSD17B10 RPL30 PPP2R2A OGT CFAP65 TUBA1C APMAP CEP89 PSMD1 CFAP210 SUCLA2 CEP43 SEPTIN4 CLTC RPGRIP1L KDM1A TSPOAP1 RPS7 RPLP0 RBM18 ABCG2 RPL7A DST WDFY3 HPCAL1 MORN3 ALKBH3 PTPRN2 SF3B5 TSGA10 LRRC47 GNG7 DVL2 ACADL CUZD1 H3-3A KDM5D PWP2 HEATR5B RPL23A SSNA1 RAC1 SYT11 XPA LRRC59 TNIK NNT CDC5L DHX58 TSPAN9 RBBP5 HNRNPA2B1 XYLB SLC40A1 CCAR1 BBS5 CPEB3 MAP3K11 HYPK DNAH7 MSN TXNRD1 CDC37 DNAH1 AGO1 LYPLA1 XRRA1 CD9 IGHMBP2 CATIP AK1 CLUH TLE4 DNAL4 TAGLN3 ARF5 NPR1 TIGD6 ACTR3 RBPMS MKS1 UQCRFS1 STK24 AGBL2 DAGLB PKD2 TAOK2 NUBP2 MRPS35 QPRT POLG MORC2 MYO7A PSENEN PIGT PFDN4 SLC4A11 STRIP1 RNF31 EIF4E1B DLEC1 RBCK1 ADAM10 PCDH1 ETFB ENPP6 PIGP SKP1 RCC1 SEL1L ABCA1 RSRC2 TTLL7 MYL9 KAT2B SPAST MCM5 IRF2BPL HSPD1 RPS15 LRRFIP2 SPAG17 ESD ENO1 AP3B2 TMEM184C RPS3A PPP3R1 PLK1 RPL22 BTRC FAM135A CFAP45 CCDC40 STK10 CIMAP1A MARK2 CCNY LASP1 NFIX RPL36A CFAP57 PIWIL1 SLC20A1 AK5 GRK6 SMARCA1 HMCN1 AARS1 SARAF MARCHF5 TWF1 RPL27 ZW10 CEP112 RPL26 PSMD8 SPON1 JADE1 GTPBP1 BAK1 SNRNP70 CPNE5 HSPA9 BRAP EPS15L1 TPM1 KLC2 TMEM258 MYL6B TARDBP KPNA4 UCHL3 MRPS25 ADSL PRDX3 CC2D2A VWA3A DNAH10 TTC38 ABCC1 ITGB1 SRPRA ZDHHC3 CNOT7 PLAC8L1 AP1S2 SEPTIN11 SPATA6 C2CD3 NUDCD1 OLA1 PRKAR1B E2F4 SLC30A2 MAN2C1 EIF3C NDRG1 PDE2A DYRK1A SYMPK SBF2 RAB2A AP1M1 HDLBP RAD23A OXCT1 ZNF226 XIRP2 SLC60A1 DAPK1 UBE2G1 SEC13 TOP1 MAN2A1 HADHA ACSL4 CUX1 SPTAN1 DDX23 CTNNBL1 TRPT1 COL24A1 KMT2C SYT14 SLMAP NOMO2 ITGA5 STUM OTUD7B COPS2 EPB41L2 NDUFV1 RPL9 FKBP2 TRAPPC11 MFN2 RPL27A PCCB CYCS CBX1 ASF1B RPL13 GAS2L1 CALR HSPA8 RAN SLC35E1 SMARCB1 SF3A3 HNRNPL ACTN2 CFAP276 MVP IPO5 UBR4 PHKG1 ERC1 MT-CO2 DUS2 DDX4 RSBN1L CERS2 GNG12 NCLN PRELID3B HYDIN CDC42 NDUFA12 SCGN WDR81 SF3B3 FHAD1 SF3B6 PYGM FTSJ3 CEP131 ODC1 LRBA RSPH6A MEIG1 DNAJC25 DDX1 SPEF2 TTN INTS6L GYG2 DOC2B RALGAPA1 CLPX NEK1 SYNJ1 SPDEF CISD2 DNAJA3 SMG6 GRIK2 PLCB4 PLEKHM3 PCDHGA10 TRAP1 NDUFA8 ZFR EFCAB5 KIF6 MSI2 EEF1B2 SNTB1 DYNLRB2 FAF1 HSBP1 TSTD1 CAP1 PMM2 ATP6V1D FOXJ2 XRN1 RPL17 SRSF1 PNKP SLC18A3 TXNRD2 GPATCH1 LETM1 RPN1 SLC30A9 MACF1 NFX1 ABHD18 TBC1D31 ASPSCR1 CCDC93 KIF26A TEP1 DAD1 PRPS1 PLCE1 LTA4H NUCLEOLIN MNAT1 NSA2 LEF1 CHMP2A DNM3 CHD2 BCL2L1 EIF5AL1 BRF1 EIF4G1 CCT6A NDUFS4 SPG7 IFT74 MORN5 CFAP70 SPTBN1 SRSF10 RUVBL2 TP63 TRAF4 FTH1 CCDC148 IFT140 ARHGAP15 DNAL1 MPDZ
